Gene lists read by software from the paper's tables and supplementary files (Rummagene). Names were converted to human gene symbols, whatever the organism studied; row order is not kept.

Genes (11): CCL17, CCL22, CSF1, CXCL1, CXCL9, IDO1, IL10, IL11, IL13, IL4, IL6
Column: fphar-14-1336685.nxml-TABLE_4-Name

Paper: PMC10805838
